Source: Rummagene, which extracts columns of genes from supplementary tables. Genes are given as human symbols even where the study used another organism, and not in the table's order.

Genes (1814): AASDHPPT ABCA5 ABCA7 ABCB7 ABCB8 ABCD3 ABI1 ABI2 ACAA1 ACACA ACADVL ACAP2 ACAP3 ACBD3 ACBD6 ACIN1 ACLY ACSL4 ACTB ACTN1 ACTR10 ACTR1A ACTR2 ACVR1C ADA2 ADAM10 ADAM8 ADAM9 ADAMTS2 ADAR ADGRG4 ADGRL1 ADH5 ADK ADNP AEBP2 AFG3L2 AFTPH AGFG1 AGPAT1 AGPAT5 AGRN AHDC1 AHR AIMP1 AKAP11 AKAP9 AKIRIN1 AKR7A2 AKT1 AKT1S1 AKT3 AKTIP ALCAM ALDH3A2 ALG13 ALG2 AMER3 AMFR AMIGO2 AMPD2 AMPD3 ANAPC11 ANAPC13 ANAPC16 ANAPC7 ANKHD1 ANKRD17 ANKRD28 ANKRD50 ANKS1B ANKS4B ANO9 ANXA5 AP1G1 AP1G2 AP2A2 AP3M1 AP3S2 AP5M1 APLP2 APP APPL1 APPL2 ARAF ARF4 ARF6 ARFGEF1 ARGLU1 ARHGAP1 ARHGAP12 ARHGAP18 ARHGAP35 ARHGAP5 ARHGDIA ARHGEF1 ARHGEF10L ARHGEF16 ARHGEF40 ARHGEF9 ARID2 ARID3A ARID4B ARL1 ARL15 ARL2 ARL2BP ARL5B ARL6IP1 ARL6IP4 ARL6IP5 ARL8B ARLN ARMC8 ARMCX3 ARPC2 ARPC4 ARPP19 ARRDC1 ARVCF ASAH1 ASCC3 ASH1L ASL ASNSD1 ASPHD1 ASPNAT ASS1 ATAD1 ATF2 ATF6B ATF7IP ATG12 ATG3 ATIC ATL2 ATM ATMIN ATN1 ATOSA ATP13A3 ATP1A1 ATP2A2 ATP2A3 ATP2B1 ATP2C1 ATP5F1D ATP5IF1 ATP5MC2 ATP5MK ATP5PB ATP5PD ATP6AP2 ATP6V0C ATP6V0E1 ATP6V1A ATP6V1B2 ATP6V1D ATP6V1E1 ATP9B ATPAF1 ATRAID ATRNL1 ATRX ATXN10 ATXN2 ATXN2L AZI2 AZIN1 B4GALT5 BACH1 BAHD1 BAZ2B BCAM BCAR1 BCAS2 BCCIP BDH2 BET1L BEX1 BEX3 BICDL1 BICRAL BIN1 BIRC6 BIVM BKGD BLOC1S2 BMPR1A BMPR2 BOD1 BPNT1 BPNT2 BPTF BRD3 BRD4 BRWD3 BSDC1 BTAF1 BTBD1 BTBD2 BTBD3 BTBD7 BTBD9 BTF3L4 BTG2 BTG3 C12orf75 C14orf132 C18orf32 C19orf53 C1GALT1 C2CD4C C2CD5 C2orf68 C5orf24 CACNA2D1 CADM1 CALCOCO2 CALM2 CALM3 CALR CAMK1D CAMK2D CAMSAP3 CAMTA1 CAND1 CANX CAPN1 CAPN7 CASD1 CASK CASR CAST CC2D1A CC2D1B CCAR2 CCDC12 CCDC186 CCDC47 CCDC8 CCDC82 CCDC9 CCNB1IP1 CCNC CCNG1 CCNI CCNL2 CCNY CCSER2 CCT6A CCT8 CD151 CD164 CD200 CD24 CD276 CD2AP CD46 CD47 CD81 CD99 CD99L2 CDC16 CDC37L1 CDC42BPA CDC42SE2 CDC50A CDH1 CDH2 CDK13 CDK16 CDK4 CDK5R2 CDKAL1 CEBPZ CEBPZOS CELF3 CELSR3 CEP63 CERT1 CETN2 CFDP1 CGN CHCHD3 CHCHD7 CHD2 CHD4 CHD9 CHERP CHIC2 CHLSN CHM CHMP5 CHORDC1 CHPF CHPF2 CHST9 CHUK CIAO2A CIC CIRBP CISD1 CKAP5 CLASP2 CLASRP CLCC1 CLDN7 CLDND1 CLIP4 CLK1 CLN5 CLOCK CLPTM1L CLTB CMAS CMTM6 CNBP CNIH2 CNNM2 CNOT11 CNOT2 CNOT6L CNOT9 CNPY2 COA3 COA6 COA8 COBLL1 COL27A1 COL6A1 COL6A2 COMMD6 COMMD7 COPB1 COPB2 COPG2 CORO1B CORO7 COX6A1 COX6C COX7A2L CPD CPE CPNE3 CPSF2 CRBN CREB1 CRIP2 CSDE1 CSNK1D CSNK1E CSTF3 CTBP2 CTDSP1 CTIF CTNND1 CTSA CTSD CUL3 CUL4B CXXC1 CXXC4 CXXC5 CYB5R4 CYC1 CYP4V2 CYP51A1 CYRIB CYTH2 DAP DBNDD2 DBNL DCAF10 DCAF16 DCAKD DCDC1 DCP1B DCTD DCTN1 DCTN4 DCTN6 DCUN1D1 DCX DDAH1 DDB1 DDOST DDR1 DDRGK1 DDX1 DDX17 DDX24 DDX3X DDX49 DDX5 DDX6 DEAF1 DEGS1 DENND4A DENND4C DENND6A DGUOK DHRS7 DHX32 DICER1 DIP2B DIPK1B DLG1 DLG5 DMWD DMXL2 DNAH14 DNAJA1 DNAJB9 DNAJC10 DNAJC3 DNM1L DNM2 DOCK6 DOCK7 DOCK9 DOK4 DPH3 DPH5 DPH7 DPM1 DPP10 DPP7 DPP8 DRAM2 DSG2 DSP DST DSTN DUS1L DUSP15 DUSP16 DVL1 DVL2 DVL3 DYM DYNC1H1 DYNC1I2 DYNLRB1 DYNLT1 ECH1 ECHDC2 ECI2 ECPAS EDEM1 EDEM3 EDF1 EDIL3 EEA1 EEF1A2 EEF1AKMT2 EEIG1 EFCAB14 EGR1 EHBP1 EI24 EID1 EIF1 EIF1B EIF2AK1 EIF2S3 EIF3H EIF3J EIF3L EIF4A1 EIF4A2 EIF4B EIF4E EIF4E3 EIF4EBP2 EIF4G2 EIF5 EIF5B EIF6 ELAPOR2 ELF1 ELF2 ELF3 ELFN2 ELL2 ELOVL5 ELP2 EMC10 EMC3 EMC7 ENO1 ENO2 ENOPH1 ENPP1 ENPP2 ENPP4 ENSA ENTPD4 EPB41L5 EPCAM EPN1 EPRS1 EPS8L2 ERBIN ERCC5 ERGIC2 ERLEC1 ERO1A ERO1B ERP44 ESD ESYT2 ETFA ETFDH ETNK1 EVA1B EXOC2 EXOC5 EXOC7 EXOSC4 F10 FADS2 FAM162A FAM171B FAM181B FAM184A FAM193B FAM199X FAM204A FAM20B FAM241B FAM32A FAM3C FAM50A FAM53C FAM91A1 FAR1 FASN FASTKD2 FBRS FBRSL1 FBXL15 FBXL16 FBXL17 FBXL3 FBXL5 FBXO2 FBXO22 FBXO3 FBXO44 FBXO7 FBXW11 FDFT1 FER FEZ2 FGD4 FGF12 FGF14 FH FHIP2B FKBP10 FKBP1B FLCN FLII FLYWCH2 FMC1 FNBP1 FNBP1L FNDC3A FNTA FOCAD FOS FOXA1 FOXA2 FOXJ3 FOXP4 FRY FSD1L FSTL5 FTH1 FUNDC1 FURIN FUS FXR1 FYN FZR1 G0S2 GAA GABARAP GABRB3 GAD2 GALK2 GALNT1 GALNT11 GALNT13 GATAD2B GATD1 GCG GCLC GCLM GDAP1 GDAP2 GET1 GFM1 GFPT1 GIGYF1 GINM1 GIPC1 GIPR GLCE GLG1 GLS GMDS GMFB GNAI1 GNAI3 GNAO1 GNAZ GNB2 GNG10 GNL3 GNS GOLGA7 GOLGB1 GOLM2 GOLPH3 GORASP1 GPAT4 GPBP1 GPI GPR180 GRAMD2B GRIA2 GRIA4 GRIPAP1 GRK2 GRSF1 GSK3A GSK3B GSTA4 GSTO1 GTF2E2 GTF2H1 GTF2I GTF3C6 GULP1 H1-10 H2AJ H2AZ1 HACD2 HACD3 HADHA HADHB HAPSTR1 HDAC1 HDAC10 HDAC2 HDAC5 HDGFL3 HEATR3 HECTD1 HECTD2 HELZ HEPACAM2 HERPUD2 HEXIM1 HID1 HIF1AN HINT3 HIP1R HIPK2 HIPK3 HLTF HMGCR HMGN3 HNF1A HNF4A HNRNPA2B1 HNRNPA3 HNRNPC HNRNPD HNRNPH3 HNRNPK HNRNPL HNRNPLL HNRNPU HOOK1 HOOK3 HS2ST1 HSBP1 HSD17B11 HSD17B12 HSD17B14 HSD17B4 HSDL2 HSF1 HSP90AA1 HSP90AB1 HSP90B1 HSPA1B HSPA5 HSPA9 HSPD1 HSPH1 HUS1 HYCC1 IARS2 IBTK ICA1 IDH1 IDI1 IER2 IFNAR1 IFRD1 IFT57 IGBP1 IL13RA1 IL6ST ILF3 IMMT IMP3 IMP4 INPP5F INPPL1 INS INTS10 INTS11 INTS6 IP6K2 IRAK1 IREB2 IRF2BPL IRGQ IRS2 IRX2 ISCU IST1 ITCH ITFG1 ITGAV ITPK1 ITPRID2 ITSN2 IVNS1ABP JAZF1 JMJD1C JUNB JUND KANSL1L KAT2B KAT6A KCMF1 KCNH6 KCNJ11 KCNJ3 KCNMA1 KCNT2 KCTD12 KCTD3 KDELR2 KDM1A KDM6A KHDRBS3 KIAA0232 KIAA0408 KIAA1671 KIDINS220 KIF12 KIF1A KIF1B KIF21A KIF5B KIFAP3 KIFC2 KIFC3 KLHDC2 KLHDC3 KLHL12 KLHL2 KLHL42 KMT2D KMT2E KMT5B KPNA1 KPNA3 KPNA4 KPNA6 KRABD2 KRCC1 KRIT1 KRTCAP2 KTN1 LAMA5 LAMP2 LAMTOR3 LAMTOR4 LAPTM4A LAPTM4B LARP4 LASP1 LATS1 LCORL LDB1 LDHB LENG8 LEPROTL1 LGALS3BP LGR4 LIN7C LINGO1 LIPA LLGL1 LLGL2 LMBR1 LMBRD1 LNPK LONRF1 LRBA LRCH2 LRCH4 LRIF1 LRIG3 LRP11 LRP6 LRPAP1 LRPPRC LRRC41 LRRC42 LSM1 LSM8 LSS LTA4H LTAP1 LTBP3 LTN1 LUC7L LY6H LYPLAL1 LYRM1 LYSET LYST LZIC LZTS2 MAB21L4 MACROH2A1 MAFB MAGEH1 MAL2 MAML3 MAN1A1 MAN1A2 MAN2A1 MAN2A2 MANBA MANF MAP1B MAP1LC3A MAP1LC3B MAP2K1 MAP2K2 MAP2K4 MAP3K13 MAP3K2 MAP3K4 MAP4K4 MAP6 MAP7 MAP7D1 MAP9 MAPK1 MAPK10 MAPK13 MAPK1IP1L MAPK6 MAPK7 MAPK8IP1 MAPRE1 MARCHF6 MARCHF7 MARCKS MAVS MBTPS1 MCF2L MCFD2 MDM2 ME2 MED13 MED14 MED22 MED25 MED6 MEGF9 MEST METAP2 METRN METTL23 METTL5 METTL9 MFF MFSD6 MGAT4A MGST2 MIB1 MICAL1 MICOS10 MICU1 MICU2 MID2 MIDN MIER1 MIGA1 MIMS2 MINK1 MKLN1 MLF2 MLLT3 MLLT6 MLXIPL MLYCD MMGT1 MMP24OS MMUT MOB1B MOB4 MOCS2 MON2 MORF4L2 MOSPD2 MPC2 MPHOSPH9 MPP1 MROH1 MRTFB MSANTD4 MSH6 MSL2 MSMO1 MT-ATP6 MT-CO2 MT-CYB MT-ND1 MT-ND2 MT-ND3 MT-ND4 MT-ND4L MT-ND5 MTA1 MTA3 MTCH1 MTCL2 MTCL3 MTERF2 MTIF3 MTMR1 MTMR2 MTMR6 MTPAP MTSS2 MTX2 MVK MXD4 MXRA7 MYBBP1A MYDGF MYO1D MYO3A MYO6 MYO9B MYSM1 N4BP2L2 NAA15 NAPA NARS1 NBAS NCBP3 NCK1 NCKAP1 NCOA4 NCSTN NDST1 NDUFA13 NDUFA5 NDUFAB1 NDUFB1 NDUFB3 NDUFB4 NDUFB5 NDUFC1 NDUFC2 NDUFV2 NECAB3 NECTIN1 NECTIN2 NECTIN3 NEFM NEMF NEO1 NETO1 NEURL1 NEURL4 NEUROD1 NFATC3 NFE2L1 NFE2L2 NFU1 NHERF1 NHERF2 NHP2 NHSL3 NIBAN2 NICOL1 NIPSNAP1 NIPSNAP3A NMD3 NME2 NME3 NNT NOA1 NOAZFP NOCT NOL4 NOL4L NONO NOP10 NOP53 NPC2 NPDC1 NPEPL1 NPHS1 NR2F6 NR3C1 NRAS NRBF2 NRCAM NRDC NREP NRIP1 NRXN1 NSA2 NSF NT5C2 NT5C3A NUCB2 NUDC NUDT3 NUFIP2 NUP133 NUP153 NUS1 NXPE3 OAZ1 OAZ2 OBSL1 OCIAD1 OCLN OCRL OGFR ONECUT2 OPA1 ORMDL1 OSBPL9 OSTM1 OTUB1 OTUD5 OXCT1 P2RX4 P4HA2 PABPC1L PAFAH1B1 PAFAH1B2 PAK2 PAM PAN3 PANK3 PARM1 PARP1 PATJ PATZ1 PAWR PAXBP1 PBRM1 PBX3 PBXIP1 PCBP4 PCDHA4 PCGF2 PCGF5 PCM1 PCMT1 PCMTD1 PCMTD2 PCNX1 PCSK1N PCSK7 PDCD10 PDCD4 PDCD6 PDE3B PDE4D PDHB PDIA3 PDLIM4 PDS5A PDS5B PDX1 PDXDC1 PDXK PEBP1 PEG10 PELP1 PEMT PEX2 PFDN5 PFN1 PFN2 PGAP6 PGLS PGPEP1 PGRMC2 PHC2 PHF12 PHF14 PHF2 PHF20L1 PHF23 PHF3 PHKB PHTF2 PICALM PIGP PIGQ PIKFYVE PIP4P1 PITHD1 PJA2 PKD1 PKDCC PKM PKN1 PLA2G12A PLAA PLEKHA1 PLEKHA3 PLEKHA5 PLEKHA6 PLEKHB2 PLEKHG3 PLEKHG6 PLIN3 PLPPR1 PLPPR5 PLS3 PLXNB1 PLXNB2 PLXNC1 PMPCB PNMA2 PNN PNPLA7 PNRC1 POGZ POLDIP2 POLI POLK POLR2A POLR2B POLR2G PON2 PPDPF PPHLN1 PPIB PPIG PPL PPM1A PPP1R12A PPP1R16A PPP1R9B PPP2R2A PPP2R5A PPP2R5C PPP2R5E PPP3CB PPP3R1 PPP4R1 PPP4R3A PPP4R3B PPP6C PPP6R1 PPT1 PRAF2 PRDX3 PRELID2 PREPL PRKAA1 PRKACB PRKAG1 PRKAR1A PRKAR2A PRKD3 PRKRA PRPF39 PRPF40A PRR12 PRR14L PRRC2A PRRC2C PRSS12 PRSS22 PSAP PSD3 PSMB5 PSMC2 PSMD10 PSME4 PSMG2 PTBP3 PTCH1 PTEN PTGES2 PTGR3 PTMS PTOV1 PTPA PTPN18 PTPN23 PTPRA PTPRD PTPRN2 PTS PUM2 PURA PVR PXDC1 PYGO2 QPCT QPRT QSER1 R3HDM1 R3HDM4 RAB10 RAB11A RAB11FIP3 RAB13 RAB14 RAB1A RAB25 RAB27A RAB29 RAB2A RAB3GAP1 RAB3GAP2 RAB3IP RAB4A RAB5A RAB5C RABAC1 RABEP1 RABGAP1L RABGGTB RAD21 RAD50 RADX RALGAPA1 RALGAPB RANBP3 RANBP9 RAP1A RAP1GAP RAP1GAP2 RAP2C RASA1 RASGEF1B RASSF10 RASSF7 RB1CC1 RBBP6 RBBP7 RBFOX2 RBM25 RBM26 RBM39 RBM41 RBM5 RBMX RBX1 RC3H2 RCAN2 RCN1 RCOR1 RCOR3 REEP3 REEP5 REPS1 RERE REV3L RFK RFX3 RGL2 RGL3 RHBDD2 RHEB RHOB RHOC RHOT1 RHPN1 RLIM RMC1 RMND1 RMND5A RNASEK RNF103 RNF11 RNF111 RNF115 RNF128 RNF13 RNF130 RNF14 RNF19B RNF38 RNF4 RNF7 RNH1 ROCK1 ROCK2 ROMO1 RPRD1A RRAGD RRBP1 RSBN1L RSF1 RSPRY1 RTL5 RTN3 RTN4RL1 RTRAF RUFY1 RUFY2 RUFY3 RWDD1 RYBP RYR1 SACK1F SACM1L SAFB SAFB2 SAP18 SAR1B SARAF SBF1 SBF2 SC5D SCAF1 SCAF11 SCAF8 SCAMP4 SCARB2 SCCPDH SCD SCFD1 SCG3 SCOC SCRIB SDHB SEC11A SEC24A SEC24D SEC31A SEC61B SEC62 SEC63 SEL1L SELENOH SELENOI SELENOK SENP2 SENP6 SEPTIN11 SERINC1 SERINC3 SERPINF2 SERPINI1 SERTM2 SESN1 SESTD1 SEZ6L2 SF3A2 SF3B3 SGCB SGCD SGPL1 SGPP2 SH3GLB1 SH3GLB2 SH3YL1 SHC2 SHISA5 SHKBP1 SHOC2 SIAH1 SKI SKIC3 SLAIN1 SLC16A12 SLC16A9 SLC17A5 SLC22A17 SLC25A1 SLC25A3 SLC25A33 SLC25A36 SLC25A38 SLC25A46 SLC25A5 SLC25A53 SLC25A6 SLC26A11 SLC29A4 SLC2A11 SLC2A13 SLC2A4RG SLC30A8 SLC30A9 SLC35F5 SLC35G2 SLC36A4 SLC38A10 SLC38A7 SLC39A11 SLC39A6 SLC39A7 SLC39A9 SLC3A2 SLC43A2 SLC44A1 SLC49A4 SLC4A2 SLC71A1 SLC8A1 SLC9B2 SLMAP SLU7 SMAD2 SMAD3 SMAD4 SMAD5 SMAP1 SMARCA1 SMARCA2 SMARCA5 SMARCB1 SMC5 SMIM10L1 SMIM10L2B SMIM15 SMIM30 SMIM32 SMPDL3A SNAPC3 SNAPC4 SNRNP40 SNRNP70 SNRPB2 SNRPN SNX1 SNX13 SNX14 SNX3 SNX4 SNX6 SOAT1 SORT1 SOX4 SP3 SPAG16 SPATA20 SPCS1 SPECC1L SPEG SPG21 SPHK2 SPIN1 SPIN3 SPIRE2 SPPL2A SPPL2B SPTAN1 SPTBN4 SPTSSB SQSTM1 SRC SRCAP SRCIN1 SRD5A3 SREBF1 SRP54 SRP72 SRP9 SRRT SRSF3 SRSF5 SSR3 SST SSX2IP ST18 ST3GAL3 ST6GAL1 STAG2 STARD3NL STAT6 STAU1 STAU2 STK40 STMN2 STMP1 STRN3 STRN4 STT3A STT3B STX10 STX1A STX3 STX7 STXBP4 STXBP5 STXBP5L SUB1 SUCLG1 SUCO SUGT1 SUPT5H SURF4 SVIP SYAP1 SYDE2 SYMPK SYNGAP1 SYNRG SYT14 SYT4 SYT7 SYTL1 TAB2 TAF10 TAF1D TAF7 TANK TAOK1 TASOR TASOR2 TATDN2 TAX1BP1 TBC1D9B TBCEL TBL1XR1 TCAIM TCEAL4 TCEAL8 TCEAL9 TCF12 TCF25 TCP1 TCTN1 TDP2 TDRD7 TENT2 TERF2IP TGFBR1 TGOLN2 THAP6 THOC7 TIA1 TIAL1 TIGD5 TIMCC TIMM23 TIMM8B TIMM9 TLCD4 TLK1 TM2D3 TM9SF2 TM9SF3 TMBIM4 TMED4 TMED5 TMED7 TMEM106B TMEM106C TMEM126B TMEM129 TMEM131 TMEM132A TMEM144 TMEM14C TMEM167A TMEM183A TMEM192 TMEM230 TMEM245 TMEM248 TMEM259 TMEM38B TMEM39A TMEM59 TMEM68 TMEM94 TMSB15B TMTC1 TMX1 TNKS2 TNPO2 TNPO3 TOB1 TOLLIP TOMM20 TOMM22 TOMM5 TOMM70 TOR1A TP53INP2 TPD52 TPD52L2 TPM1 TRA2A TRAF4 TRAM1 TRAP1 TRAPPC13 TRAPPC8 TRIM24 TRIM46 TRIM8 TRIO TRIOBP TRIP12 TRIQK TRIR TSC22D1 TSPAN2 TSPAN3 TSPAN33 TSPAN7 TSPYL1 TTC14 TTC17 TUBA1B TUBA1C TUBA4A TUBGCP6 TUSC3 TUT4 TUT7 TXNDC17 TXNIP TXNL4A TYK2 UAP1 UBA2 UBA3 UBA6 UBB UBE2D2 UBE2D3 UBE2E1 UBE2G1 UBE2J1 UBE2L3 UBE2Q2 UBE2R2 UBE2V1 UBE3A UBE3C UBL3 UBQLN2 UBR3 UBR4 UBTD2 UBXN2B UBXN4 UBXN6 UEVLD UFM1 UGCG UGDH UGGT2 ULK1 UNC119B UNC13A UNC5D UNK UQCR11 UQCRB UQCRC2 UQCRFS1 UROS USO1 USP14 USP15 USP24 USP25 USP3 USP32 USP33 USP34 USP48 USP8 USP9X UTRN VAMP2 VAPA VASP VDAC3 VEGFA VEZF1 VIL1 VLDLR VPS13B VPS13C VPS28 VPS36 VPS41 VPS45 VPS54 VPS8 VTA1 VTI1B VWA5A VWA5B2 WAPL WASF3 WASHC3 WASHC4 WASL WBP1 WDR18 WDR20 WDR26 WDR33 WDR59 WDR82 WEE1 WFS1 WIPI1 WIZ WRNIP1 WSB1 XAB2 XBP1 XIAP XKR7 XPR1 XRN1 YARS2 YIPF4 YIPF6 YME1L1 YPEL5 YTHDC1 YTHDF2 YTHDF3 YWHAE ZBED11 ZBTB10 ZBTB4 ZBTB44 ZBTB7A ZBTB7B ZC3H14 ZC3H15 ZC3HAV1 ZCCHC3 ZCCHC9 ZCRB1 ZDHHC13 ZDHHC17 ZDHHC20 ZFAND2B ZFAND5 ZFP36 ZFP36L2 ZFP62 ZFR ZFTA ZFYVE16 ZGPAT ZHX1 ZKSCAN1 ZMAT2 ZMIZ2 ZMYM2 ZMYM4 ZMYM5 ZMYND11 ZNF12 ZNF146 ZNF292 ZNF316 ZNF32 ZNF322 ZNF337 ZNF444 ZNF512 ZNF512B ZNF513 ZNF516 ZNF518A ZNF544 ZNF638 ZNF644 ZNF664 ZNF711 ZNF768 ZNRF2
Column: media-13.xlsx-Sheet1-MDA5_E627_-_Ctrl_vs_CVB3_48_h

Paper: PMC12776413 (part 14 of 14)
